Source: Rummagene, which extracts columns of genes from supplementary tables. Genes are given as human symbols even where the study used another organism, and not in the table's order.

Genes (9): TNNT2, TCEAL1, CD68, CCL4L1, FTO, CXCL9, IL6, CXCL13, ALKBH5
Column: CTM2-14-e1777.nxml-TABLE_1-gene

Paper: PMC11263751
